Source: Rummagene, which extracts columns of genes from supplementary tables. Genes are given as human symbols even where the study used another organism, and not in the table's order.

Genes (9): ALDH1A1, COL1A1, CD2, BANK1, AIF1, ACTA2, CD14, CCR4, CAPS
Column: 12915_2025_2290_MOESM2_ESM.csv--ABCG2

Genes (8): CD14, CDH5, CAV1, CD79A, NECTIN3, NCAM1, COL1A2, CD3E
Column: 12915_2025_2290_MOESM2_ESM.csv--ALDH

Genes (7): CD44, B3GAT1, CD163, CD8A, COL3A1, MS4A1, COL6A1
Column: 12915_2025_2290_MOESM2_ESM.csv--ALDH1

Genes (8): CD19, EPCAM, CCL4, CD68, DCN, CR2, NCAM1, COL6A2
Column: 12915_2025_2290_MOESM2_ESM.csv--ALDH1A1

Genes (6): GDF15, CXCR1, CCL5, CD79A, KLK6, DCN
Column: 12915_2025_2290_MOESM2_ESM.csv--BMI1

Genes (9): ACTA2, CD79B, KRT10, IL7R, XCL2, MMP7, FCER1G, CD74, DDR2
Column: 12915_2025_2290_MOESM2_ESM.csv--CD117

Genes (6): PTPRC, CD44, FAP, CD28, CD80, KRT18
Column: 12915_2025_2290_MOESM2_ESM.csv--CD133

Genes (5): CD4, KRT8, PDGFRB, VSIG4, FN1
Column: 12915_2025_2290_MOESM2_ESM.csv--CD24

Genes (6): DCN, CD14, JCHAIN, PIGR, MMP2, CDH1
Column: 12915_2025_2290_MOESM2_ESM.csv--CD44

Genes (5): CDH1, PDPN, BSG, CTLA4, S100A4
Column: 12915_2025_2290_MOESM2_ESM.csv--EpCAM

Genes (5): SNAI2, ITGA5, FOXP3, CD19, CD80
Column: 12915_2025_2290_MOESM2_ESM.csv--Nanog

Genes (5): IL1B, FAP, GZMA, TNC, KRT8
Column: 12915_2025_2290_MOESM2_ESM.csv--Nestin

Genes (18): B2M, CDH1, CD274, EMP3, CD8A, CCL5, MMP11, HLA-A, ANGPT2, GZMA, JMJD7, PDCD1, ABCB4, LEPR, PDCD1LG2, ACTA2, ADAM17, ABT1
Column: 12915_2025_2290_MOESM3_ESM.csv--IFNG

Genes (16): CD8B, TAP1, ABCB9, COL11A1, CDH3, TLE5, CD27, ADAMTS14, TRAF3IP2, PRF1, ACTG2, PRLHR, AXL, HLA-B, CDK2, CCR5
Column: 12915_2025_2290_MOESM3_ESM.csv--STAT1

Genes (14): APBA2, ADAM12, SERPINH1, NR2F2, ACAP1, TAP2, UBE2C, C1QTNF3, HLA-C, CLDN4, CD27, CD274, CDKN2A, CCL13
Column: 12915_2025_2290_MOESM3_ESM.csv--IDO1

Genes (15): PRL, EPCAM, CD276, ARHGAP8, CD3D, CCL2, CDCA5, HLA-A, DPP4, ADAM19, B2M, ACHE, COL10A1, CTHRC1, CTLA4
Column: 12915_2025_2290_MOESM3_ESM.csv--CXCL10

Genes (15): NRP1, CCL7, ERBB2, HLA-B, ECM1, ACP5, TM4SF19, CD8A, CD40, CD3E, TAP1, COL12A1, CNN1, COL11A1, ST14
Column: 12915_2025_2290_MOESM3_ESM.csv--CXCL9

Genes (16): CD8A, HLA-C, HLA-DRA, CMKLR1, COL4A1, CD28, TMEM259, COL10A1, CLNK, TAP2, CDH1, ANGPTL5, SERPINE2, ADAM28, MAL2, MMP1
Column: 12915_2025_2290_MOESM3_ESM.csv--HLA-DRA

Genes (16): VIM, TAPBP, ICOS, FAP, TMEM171, HAUS3, ADAMDEC1, HLA-DPA1, CIITA, CXCL9, CCN2, CD86, COL5A2, FN1, IGF1, COL1A1
Column: 12915_2025_2290_MOESM3_ESM.csv--Unnamed_7

Genes (15): ITGA4, SNAI2, LOXL2, TNFRSF10B, CD80, GJB2, LRP1, ADAMTS3, CAMLG, CTLA4, CLDN7, FLT1, CTPS1, HLA-DPB1, CXCR6
Column: 12915_2025_2290_MOESM3_ESM.csv--Unnamed_8

Genes (15): CD8A, LARGE1, RFLNB, TNFRSF10A, TNFSF9, ADRB2, THBS2, CR2, IL10, MMP9, CXCL10, FBN1, ZEB2, HLA-DQA1, HLA-E
Column: 12915_2025_2290_MOESM3_ESM.csv--Unnamed_9

Genes (14): FSTL3, HLA-DRB1, HLA-F, CALD1, FN1, CD8B, AEBP1, ADAM12, PLAU, CXCL11, CD274, MYC, AIF1, LOXL2
Column: 12915_2025_2290_MOESM3_ESM.csv--Unnamed_10

Genes (15): HLA-E, NAB2, CXCL13, SPC24, AIM2, VSIR, MMP2, HSPB1, IFI30, MFAP2, CDKN2AIP, ACAN, COL6A2, RORA, PDCD1
Column: 12915_2025_2290_MOESM3_ESM.csv--Unnamed_11

Genes (13): CTLA4, NRAS, ALOX15, DNAJB1, RORB, LRRC15, CILP2, SPP1, IDO1, AGER, IGFBP3, FOXC2, CXCL9
Column: 12915_2025_2290_MOESM3_ESM.csv--Unnamed_12

Genes (12): GZMA, CD200, TNC, RHOC, FAP, FLT3LG, ALOX5, SYT6, PXDC1, LAG3, RORC, PLAU
Column: 12915_2025_2290_MOESM3_ESM.csv--Unnamed_13

Genes (13): CD276, SEMA7A, TIGIT, ITGA11, NKG7, TAGLN, TGFB1, GZMB, ADAM8, GADD45A, AMPD1, MFAP5, ENTHD1
Column: 12915_2025_2290_MOESM3_ESM.csv--Unnamed_14

Genes (11): ANGPT4, GZMM, PRUNE2, TIMP1, PDCD1LG2, HLA-DRA, COL5A2, TAGLN, TWIST2, TNFRSF14, COL6A3
Column: 12915_2025_2290_MOESM3_ESM.csv--Unnamed_15

Genes (9): KLF9, VEGFA, TIMP1, ANKRD55, ALDH1L2, TGFBI, CTHRC1, HLA-DRB1, PSMB10
Column: 12915_2025_2290_MOESM3_ESM.csv--Unnamed_16

Genes (10): LEPROTL1, LOX, VEGFC, TNS1, PDCD1LG2, APOBEC3A, MMP12, HLA-E, STAT1, STOML3
Column: 12915_2025_2290_MOESM3_ESM.csv--Unnamed_17

Genes (10): CD27, FLNA, TIGIT, WNT5A, IDO1, LIME1, ITGAX, TPM1, NUDT10, APOBEC3G
Column: 12915_2025_2290_MOESM3_ESM.csv--Unnamed_18

Genes (7): ICOS, COL5A1, IL2RG, SLIT2, KAT6A, KLHDC8B, APOL3
Column: 12915_2025_2290_MOESM3_ESM.csv--Unnamed_19

Genes (7): ITGAL, SGCB, COL7A1, IDO1, PF4, FBLN1, APOL6
Column: 12915_2025_2290_MOESM3_ESM.csv--Unnamed_20

Genes (7): AQP9, COL5A3, PDGFRB, LAG3, FBLN2, PPP1R2, AIM2
Column: 12915_2025_2290_MOESM3_ESM.csv--Unnamed_21

Genes (6): PRF1, BIRC3, WIPF1, ARHGAP22, NKG7, TGFBI
Column: 12915_2025_2290_MOESM3_ESM.csv--Unnamed_22

Genes (7): DPYSL3, COMP, PDCD1, ARRB1, FOXI1, PRR5, BRIP1
Column: 12915_2025_2290_MOESM3_ESM.csv--Unnamed_23

Genes (7): PRF1, CCL20, FMOD, SGCD, ASGR1, RBM3, COMP
Column: 12915_2025_2290_MOESM3_ESM.csv--Unnamed_24

Genes (7): FOLR2, CCL4, VCAN, PTPRC, ASGR2, SF1, PRRX1
Column: 12915_2025_2290_MOESM3_ESM.csv--Unnamed_25

Genes (7): COL1A2, LYSMD2, CCN2, PGGHG, SRSF7, STAT1, CCL5
Column: 12915_2025_2290_MOESM3_ESM.csv--Unnamed_26

Genes (7): TPM1, ASPM, CCNB1, TAGAP, ATP8B4, SLC16A7, COL3A1
Column: 12915_2025_2290_MOESM3_ESM.csv--Unnamed_27

Genes (5): DUSP2, AZU1, POSTN, THUMPD1, PPA2
Column: 12915_2025_2290_MOESM3_ESM.csv--Unnamed_29

Genes (6): TMC6, ESCO2, GPR31, COL1A2, FN1, BACH2
Column: 12915_2025_2290_MOESM3_ESM.csv--Unnamed_30

Genes (5): BANK1, GRIA1, ITGA5, TSC22D3, ETS1
Column: 12915_2025_2290_MOESM3_ESM.csv--Unnamed_31

Genes (5): VAMP2, GRM7, COL5A2, BARX2, EXO1
Column: 12915_2025_2290_MOESM3_ESM.csv--Unnamed_32

Genes (5): FERMT2, BCL11B, EXOC6, APBB2, ZEB1
Column: 12915_2025_2290_MOESM3_ESM.csv--Unnamed_33

Genes (5): IARS1, ZFP36L2, BCL2A1, BIRC5, MYLK
Column: 12915_2025_2290_MOESM3_ESM.csv--Unnamed_34

Genes (5): APOC2, ZNF22, NID2, KIF11, BCL7A
Column: 12915_2025_2290_MOESM3_ESM.csv--Unnamed_35

Genes (5): KNTC1, BEND5, CXCL12, ITGA3, ZNF609
Column: 12915_2025_2290_MOESM3_ESM.csv--Unnamed_36

Genes (5): ZNF91, KRT4, NUF2, PCOLCE2, BFSP1
Column: 12915_2025_2290_MOESM3_ESM.csv--Unnamed_37

Genes (5): PRC1, LALBA, BHLHE41, BCL11B, COL4A2
Column: 12915_2025_2290_MOESM3_ESM.csv--Unnamed_38

Genes (5): CD3D, BMP2K, RTKN2, SCGB2A2, CCN1
Column: 12915_2025_2290_MOESM3_ESM.csv--Unnamed_41

Genes (5): SAMSN1, MKI67, BPI, CD3E, FSTL1
Column: 12915_2025_2290_MOESM3_ESM.csv--Unnamed_42

Genes (5): BRAF, SELL, APLP1, MMP12, CD3G
Column: 12915_2025_2290_MOESM3_ESM.csv--Unnamed_43

Genes (5): CD6, CDH11, BRSK2, MT1G, TRAT1
Column: 12915_2025_2290_MOESM3_ESM.csv--Unnamed_44

Genes (5): COL3A1, CD96, BST1, ADRM1, MUSK
Column: 12915_2025_2290_MOESM3_ESM.csv--Unnamed_45

Genes (5): BTNL8, COL5A3, MYL1, GIMAP5, AHSA1
Column: 12915_2025_2290_MOESM3_ESM.csv--Unnamed_46

Genes (5): ITM2A, C1GALT1C1, TOP6BL, CEACAM6, COL1A1
Column: 12915_2025_2290_MOESM3_ESM.csv--Unnamed_47

Genes (5): C1orf54, COL16A1, CCT6B, LCK, ROR1
Column: 12915_2025_2290_MOESM3_ESM.csv--Unnamed_48

Genes (5): CD37, LEF1, NCALD, C3AR1, VEGFA
Column: 12915_2025_2290_MOESM3_ESM.csv--Unnamed_49

Genes (5): ZNF219, SH2D1A, SFRP4, CD3E, C5AR2
Column: 12915_2025_2290_MOESM3_ESM.csv--Unnamed_51

Genes (5): COL8A2, CD3G, CA8, RASL12, SKAP1
Column: 12915_2025_2290_MOESM3_ESM.csv--Unnamed_52

Genes (5): CAMP, TRA, CD69, SPARC, TREM2
Column: 12915_2025_2290_MOESM3_ESM.csv--Unnamed_53

Genes (5): CASP5, ECM2, CYTL1, NCOR2, CD8A
Column: 12915_2025_2290_MOESM3_ESM.csv--Unnamed_54

Genes (5): CETN3, TRAT1, CCDC102B, MXRA8, THBS1
Column: 12915_2025_2290_MOESM3_ESM.csv--Unnamed_55

Genes (5): ANP32B, ELN, CCL13, GEMIN6, PRPH
Column: 12915_2025_2290_MOESM3_ESM.csv--Unnamed_57

Genes (5): GNLY, ASF1A, CD177, CCL14, POSTN
Column: 12915_2025_2290_MOESM3_ESM.csv--Unnamed_58

Genes (5): CCL17, ATF2, TSHZ3, GPT2, TAGLN
Column: 12915_2025_2290_MOESM3_ESM.csv--Unnamed_59

Genes (5): BATF, RNASE1, GAS1, GZMA, CCL18
Column: 12915_2025_2290_MOESM3_ESM.csv--Unnamed_60

Genes (5): MSX1, CCL19, BORA, RRM2, GZMH
Column: 12915_2025_2290_MOESM3_ESM.csv--Unnamed_61

Genes (5): PTX3, GZMK, CCL20, CD28, CCL18
Column: 12915_2025_2290_MOESM3_ESM.csv--Unnamed_62

Genes (5): DDX50, SELENOP, IL2RB, CCL22, COMP
Column: 12915_2025_2290_MOESM3_ESM.csv--Unnamed_63

Genes (5): FMOD, CCL5, TK1, NKG7, GOLGA8A
Column: 12915_2025_2290_MOESM3_ESM.csv--Unnamed_66

Genes (5): COLGALT1, ICOS, CCL7, PIK3IP1, TRPC4
Column: 12915_2025_2290_MOESM3_ESM.csv--Unnamed_67

Genes (5): TYMS, ITM2A, PTRH2, CCL8, SFRP1
Column: 12915_2025_2290_MOESM3_ESM.csv--Unnamed_68

Genes (5): TPM2, LRBA, TIMM13, CCND2, CACNG1
Column: 12915_2025_2290_MOESM3_ESM.csv--Unnamed_69

Genes (5): ZAP70, NAP1L4, ABI3BP, KIRREL2, CCR10
Column: 12915_2025_2290_MOESM3_ESM.csv--Unnamed_70

Genes (5): CCR2, NUP107, ATM, TEAD2, CAP2
Column: 12915_2025_2290_MOESM3_ESM.csv--Unnamed_71

Genes (5): MAEL, CCR3, NNMT, CASP3, PHF10
Column: 12915_2025_2290_MOESM3_ESM.csv--Unnamed_72

Genes (5): SLC16A3, DOCK9, SCG2, SLC25A12, CD160
Column: 12915_2025_2290_MOESM3_ESM.csv--Unnamed_76

Genes (5): EXOSC9, PKDCC, CD180, SRSF10, MYL9
Column: 12915_2025_2290_MOESM3_ESM.csv--Unnamed_77

Genes (5): ITGB3, EZH2, PCLAF, CD19, TRA
Column: 12915_2025_2290_MOESM3_ESM.csv--Unnamed_78

Genes (5): GDE1, CDH1, P3H1, UBE2L3, CD1A
Column: 12915_2025_2290_MOESM3_ESM.csv--Unnamed_79

Genes (5): IL34, ARSF, CD1B, YME1L1, PLOD1
Column: 12915_2025_2290_MOESM3_ESM.csv--Unnamed_80

Genes (5): CD244, AQP3, NCOA4, COL4A1, CD1C
Column: 12915_2025_2290_MOESM3_ESM.csv--Unnamed_81

Genes (5): PMEPA1, CD1D, NEFL, ATF7IP, CRTAM
Column: 12915_2025_2290_MOESM3_ESM.csv--Unnamed_82

Genes (5): GIMAP4, CD2, PTGS1, ADAM12, CASP8
Column: 12915_2025_2290_MOESM3_ESM.csv--Unnamed_84

Genes (5): KIR2DL4, ANPEP, CDC14A, REPS1, CD209
Column: 12915_2025_2290_MOESM3_ESM.csv--Unnamed_85

Genes (5): MYO1G, CD244, CAVIN2, IFT38, EFEMP2
Column: 12915_2025_2290_MOESM3_ESM.csv--Unnamed_87

Genes (5): OTOF, CREBZF, SIGLEC14, INHBA, CD247
Column: 12915_2025_2290_MOESM3_ESM.csv--Unnamed_88

Genes (5): CD27, SH2D2A, SIGLEC6, CDH2, CYLD
Column: 12915_2025_2290_MOESM3_ESM.csv--Unnamed_89

Genes (5): SHC3, TAL1, CD28, DOCK9, VCAN
Column: 12915_2025_2290_MOESM3_ESM.csv--Unnamed_90

Genes (5): CD33, TIPIN, GJA1, TDRD15, FOXP1
Column: 12915_2025_2290_MOESM3_ESM.csv--Unnamed_92

Genes (5): FYB1, FUCA1, TUBA8, TPK1, CD37
Column: 12915_2025_2290_MOESM3_ESM.csv--Unnamed_93

Genes (5): MGP, MMP9, INPP4B, USP9Y, CD3D
Column: 12915_2025_2290_MOESM3_ESM.csv--Unnamed_95

Genes (5): KLF12, WIPF1, CD3E, UNC80, FGF2
Column: 12915_2025_2290_MOESM3_ESM.csv--Unnamed_96

Genes (5): MAP3K1, ZNF462, IL6, ACAP1, CD4
Column: 12915_2025_2290_MOESM3_ESM.csv--Unnamed_98

Genes (5): CORO7, KMT2A, APOL3, CD40, LAMC1
Column: 12915_2025_2290_MOESM3_ESM.csv--Unnamed_99

Genes (5): CD5, ATP10D, DHRS9, JUN, NEFL
Column: 12915_2025_2290_MOESM3_ESM.csv--Unnamed_101

Genes (5): FBN2, ASAH2, NFATC3, C3AR1, CD6
Column: 12915_2025_2290_MOESM3_ESM.csv--Unnamed_102

Genes (5): CD68, PCM1, SDC4, GDF1, CCR5
Column: 12915_2025_2290_MOESM3_ESM.csv--Unnamed_103

Genes (5): PCNX1, CD69, ZNF610, SGCG, CD160
Column: 12915_2025_2290_MOESM3_ESM.csv--Unnamed_104

Genes (5): CD70, CFLAR, PHC3, EIF4A2, TGM2
Column: 12915_2025_2290_MOESM3_ESM.csv--Unnamed_106

Genes (5): POLR2J2, RIMS2, GLIPR1, CD72, CMKLR1
Column: 12915_2025_2290_MOESM3_ESM.csv--Unnamed_107

Genes (5): DAPP1, CD79A, ZNF880, VCAM1, PSPC1
Column: 12915_2025_2290_MOESM3_ESM.csv--Unnamed_108

Paper: PMC12211972
